Source: Rummagene, which extracts columns of genes from supplementary tables. Genes are given as human symbols even where the study used another organism, and not in the table's order.

Genes (2401): A2M AADAT ABCA3 ABCA6 ABCA8 ABCB11 ABCC5 ABCC8 ABCD2 ABI3 ABI3BP ABLIM2 ABLIM3 ACAP1 ACKR1 ACKR5 ACOT12 ACOX2 ACP5 ACSL5 ACSM2B ACSM5 ACTA2 ACTBL2 ACTL6B ACTL8 ADAM11 ADAM12 ADAM19 ADAM29 ADAM8 ADAMDEC1 ADAMTS12 ADAMTS15 ADAMTS16 ADAMTS19 ADAMTS2 ADAMTS5 ADAMTS8 ADAMTSL4 ADAP2 ADARB1 ADCYAP1 ADGRE1 ADGRE2 ADGRE3 ADGRF4 ADGRF5 ADGRG2 ADGRG3 ADGRG5 ADH1A ADH1B ADIPOQ ADORA1 ADORA3 ADRA1B ADRA2A ADRA2B ADRB2 ADRB3 ADTRP AEBP1 AFAP1L1 AFAP1L2 AGBL1 AGER AGTR2 AHNAK AHNAK2 AICDA AIF1 AIM2 AKAP12 AKR1C2 AKR1C3 AKR1C4 AKR7A3 ALDH1A1 ALDH1A2 ALDH2 ALDH3B1 ALDOC ALLC ALOX15 ALOX15B ALOX5 ALOX5AP ALPK2 ALPP AMER3 AMH AMIGO2 AMPD1 AMTN AMY1A AMY2A AMZ1 ANGPT4 ANGPTL2 ANGPTL3 ANGPTL7 ANKRD1 ANKRD13B ANKRD22 ANKRD29 ANKRD40CL ANKRD55 ANKS4B ANO1 ANPEP ANTXR2 ANXA3 ANXA6 ANXA8 ANXA8L1 AOC3 AOX1 APBB1IP APCDD1L APLNR APOA5 APOBEC1 APOBEC3G APOBR APOC1 APOC2 APOC4 APOE APOL1 APOL3 APOL6 AQP1 AQP12A AQP12B AQP4 AQP9 AREG ARHGAP15 ARHGAP22 ARHGAP25 ARHGAP30 ARHGAP31 ARHGAP33 ARHGAP9 ARHGDIB ARHGEF33 ARHGEF6 ARL14 ARL6IP5 ARRDC5 ARSF ARSI ART4 ARTN ASCL1 ASNS ASPA ASPN ATOH1 ATOH8 ATP10A ATP1A2 ATP1A4 ATP2A1 ATP4A ATP6V0D2 ATP8A1 ATP8A2 ATP8B4 AVP AVPR2 AXL B2M B3GALT1 B3GNT3 B3GNT6 B4GALNT4 BAAT BANK1 BARHL1 BARHL2 BARX1 BARX2 BASP1 BATF BATF2 BBOX1 BCL2A1 BDH1 BDKRB2 BEAN1 BEST3 BEX1 BEX2 BGN BHLHE22 BHLHE41 BICC1 BIN2 BIRC3 BIRC7 BLK BLNK BMP2 BMPER BNC1 BNC2 BNIP5 BOK BPI BRS3 BSN BSND BST2 BSX BTK BTLA BTN3A1 BTN3A3 BTNL3 C11orf16 C11orf21 C16orf54 C16orf89 C16orf90 C19orf38 C1QA C1QB C1QC C1QTNF1 C1QTNF2 C1QTNF6 C1QTNF7 C1QTNF9B C1R C1S C1orf116 C1orf162 C1orf54 C2 C20orf141 C21orf58 C2CD4A C2orf66 C2orf72 C3 C3AR1 C4A C4BPA C4orf50 C4orf51 C5AR1 C5AR2 C5orf46 C5orf58 C6 C7 C8B C8orf34 CA12 CA3 CABYR CACNA1B CACNA1G CACNA1S CADM3 CALCB CALD1 CALHM6 CAMK1G CAMK2A CAMK2B CAMKV CAPG CAPN8 CARD11 CARD16 CARD6 CARD9 CASP1 CASP10 CASP14 CASP5 CASQ2 CASS4 CATSPER1 CATSPERT CAV1 CAV3 CAVIN1 CBLN4 CBS CBX2 CBY2 CCBE1 CCDC116 CCDC136 CCDC141 CCDC148 CCDC150 CCDC154 CCDC169 CCDC170 CCDC38 CCDC68 CCDC69 CCDC80 CCDC87 CCL1 CCL11 CCL13 CCL14 CCL16 CCL17 CCL18 CCL19 CCL2 CCL21 CCL22 CCL23 CCL24 CCL3 CCL3L1 CCL3L3 CCL4 CCL4L2 CCL5 CCL7 CCL8 CCN4 CCN5 CCND1 CCNJL CCR1 CCR2 CCR3 CCR4 CCR5 CCR7 CCR8 CCR9 CCRL2 CD109 CD14 CD163 CD180 CD19 CD1A CD1B CD1C CD1E CD2 CD200 CD200R1 CD207 CD209 CD22 CD226 CD244 CD247 CD248 CD27 CD274 CD28 CD300A CD300C CD300E CD300LB CD300LF CD300LG CD33 CD36 CD37 CD3D CD3E CD3G CD4 CD40LG CD48 CD5 CD52 CD53 CD59 CD5L CD6 CD68 CD69 CD7 CD74 CD79A CD79B CD80 CD82 CD84 CD86 CD8A CD93 CD96 CDA CDC42EP3 CDH11 CDH12 CDH13 CDH20 CDH23 CDH3 CDHR5 CDK15 CDO1 CDSN CDX1 CDX2 CDYL2 CEACAM1 CEACAM20 CEACAM21 CEACAM3 CEACAM4 CEL CELF2 CELF3 CEMIP CENPV CETP CFAP100 CFAP221 CFB CFH CFI CFP CFTR CGNL1 CH25H CHGA CHI3L1 CHI3L2 CHIA CHIT1 CHODL CHRDL2 CHRM5 CHRNA3 CHRNA5 CHRNA6 CHRNB2 CHST10 CHST11 CHST15 CHST2 CHST3 CIB4 CIITA CILP CIMIP5 CISH CLCN2 CLDN1 CLDN11 CLDN14 CLDN16 CLDN18 CLDN2 CLDN25 CLDN9 CLEC10A CLEC12A CLEC17A CLEC1A CLEC2B CLEC3A CLEC3B CLEC4A CLEC4C CLEC4D CLEC4E CLEC4G CLEC4M CLEC5A CLEC6A CLEC7A CLEC9A CLGN CLIC2 CLIC3 CLIC5 CLMP CLNK CLU CMA1 CMKLR1 CMKLR2 CNBD2 CNIH2 CNMD CNN1 CNNM1 CNR2 CNTN6 COCH COL10A1 COL11A1 COL11A2 COL12A1 COL14A1 COL15A1 COL16A1 COL17A1 COL18A1 COL1A1 COL1A2 COL20A1 COL22A1 COL23A1 COL3A1 COL4A3 COL4A4 COL5A1 COL5A2 COL5A3 COL6A1 COL6A2 COL6A3 COL6A5 COL6A6 COL8A1 COL8A2 COLEC11 COLEC12 COMP CORIN CORO1A COX6A2 COXFA4L3 CPA2 CPA3 CPA4 CPLX2 CPLX3 CPM CPN1 CPVL CPXM1 CPZ CR1 CR2 CRCT1 CREB3L1 CRHR2 CRIP1 CRIP3 CRISPLD2 CRLF2 CRP CRTAC1 CRTAM CRYBA2 CRYBB3 CRYM CSDC2 CSF1 CSF1R CSF2 CSF2RA CSF2RB CSF3R CSMD2 CSPG4 CST2 CST5 CST6 CST7 CSTA CTCFL CTLA4 CTSB CTSE CTSG CTSH CTSK CTSL CTSO CTSS CTSW CUX2 CX3CL1 CX3CR1 CXCL1 CXCL10 CXCL11 CXCL12 CXCL13 CXCL2 CXCL3 CXCL5 CXCL9 CXCR1 CXCR3 CXCR5 CXCR6 CXXC5 CXorf65 CYBB CYBRD1 CYP17A1 CYP1A2 CYP1B1 CYP21A2 CYP24A1 CYP27A1 CYP27C1 CYP39A1 CYP4B1 CYP4F2 CYP8B1 CYRIA CYS1 CYSLTR1 CYSLTR2 CYSRT1 CYTH4 CYTIP CYTL1 DAB2 DACH1 DAO DAPP1 DBX1 DCAF12L1 DCAF12L2 DCANP1 DCN DCSTAMP DDC DDIT4L DDN DDX60 DEFA5 DEFB103B DEFB4A DEMA1 DENND3 DEPP1 DERL3 DES DEUP1 DGKK DIO2 DIO3 DKK3 DLC1 DLG2 DLL3 DLX5 DLX6 DMBT1 DMKN DMRT1 DMRT2 DMRT3 DMRTB1 DNAH14 DNAH8 DNAJC5B DNAJC5G DNASE2B DNMT3B DOCK10 DOCK2 DOCK8 DOK2 DOK3 DOK5 DOK7 DPEP1 DPEP2 DPF1 DPF3 DPP4 DPT DPY19L2 DPYD DPYSL5 DRAM1 DRGX DSC3 DSG3 DTHD1 DTNA DUSP1 DUSP5 DUX4 DYNC1I1 DYSF EBI3 ECM2 ECRG4 ECSCR EDN1 EDNRA EFEMP1 EGFR EGR3 EHD2 ELANE ELAPOR1 ELFN2 ELK3 ELOVL4 EMB EMILIN1 EMILIN3 EMP3 ENG ENHO ENO3 ENPP2 ENPP6 ENTPD8 ENTREP1 EPAS1 EPB41L3 EPGN EPHA6 EPHA7 EPHB1 EPHB2 EPHX3 EPSTI1 EPYC ERAP2 ERAS EREG ERP27 ESR1 ETNPPL ETS1 ETV7 EVA1A EVI2A EVI2B EVPLL EXOC3L4 F13A1 F13B F3 F5 FABP4 FAIM2 FAM170B FAM180A FAM184A FAM20A FAM20C FAM25A FAM3B FAM43B FAM78A FAM90A1 FAP FAS FASLG FAT2 FAXC FBLL1 FBLN2 FBLN5 FBN1 FBXO2 FBXO32 FBXW12 FCAMR FCAR FCER1A FCER1G FCER2 FCGBP FCGR1A FCGR2A FCGR2B FCGR2C FCGR3A FCGR3B FCMR FCN1 FCN2 FCN3 FCRL1 FCRL2 FCRL3 FCRL4 FCRL5 FCRL6 FCRLA FDCSP FERMT3 FEV FEZF1 FFAR2 FFAR4 FGD2 FGD5 FGF1 FGF10 FGF12 FGF13 FGF21 FGF7 FGF8 FGF9 FGFBP3 FGL2 FGR FHL1 FHL2 FHL5 FIBIN FIMP1 FLI1 FLRT2 FLRT3 FLT3 FLVCR2 FMNL1 FMO1 FMOD FN1 FNDC1 FOLR1 FOLR2 FOLR3 FOXA1 FOXA3 FOXC2 FOXD3 FOXG1 FOXN4 FOXP3 FPR1 FPR2 FPR3 FREM2 FRG2 FRG2B FRG2C FSTL3 FTCD FUT7 FUT9 FXYD2 FXYD5 FYB1 FZD9 G0S2 GAB3 GABBR1 GABRA3 GABRG1 GABRP GAD2 GADL1 GAL3ST2 GAL3ST3 GALNT15 GALNT17 GALNT18 GALNT5 GALNT8 GALP GALR3 GAPT GAS1 GAS7 GASK1B GATA1 GATA3 GATA5 GATA6 GBGT1 GBP1 GBP2 GBP3 GBP4 GBP5 GCNT4 GCSAM GCSAML GDF10 GDF3 GDF5 GEM GFPT2 GFRA1 GGT5 GGTA1 GGTLC1 GH1 GH2 GHRH GIMAP1 GIMAP2 GIMAP4 GIMAP5 GIMAP6 GIMAP7 GIMAP8 GINS2 GJA5 GJB2 GJB3 GJB5 GJC3 GKN2 GLP2R GLRA2 GLRX GLT8D2 GLYATL3 GMFG GNA15 GNAZ GNG2 GNG8 GNGT2 GNLY GNRH2 GOLGA8A GPA33 GPC2 GPC3 GPC6 GPD1 GPIHBP1 GPR132 GPR141 GPR171 GPR174 GPR179 GPR18 GPR183 GPR20 GPR25 GPR31 GPR34 GPR37L1 GPR39 GPR55 GPR6 GPR65 GPR68 GPR82 GPR83 GPR84 GPR87 GPR88 GPRC5A GPRIN3 GPX2 GPX3 GPX6 GRAP2 GRB14 GREM1 GREM2 GRIA1 GRIK5 GRIN2A GRIN2C GRIP2 GRM6 GSDMA GSDMC GSDME GSTM5 GTSF1L GXYLT2 GYPC GYPE GZMA GZMB GZMH GZMK GZMM H2AC12 H3C7 HABP2 HAMP HAND2 HAPLN2 HAPLN3 HAS1 HAS2 HAVCR2 HBA1 HBA2 HBB HBD HBEGF HBQ1 HCAR2 HCAR3 HCST HDC HEG1 HEPACAM2 HEPHL1 HES6 HHIP HIVEP3 HK3 HLA-B HLA-C HLA-DMA HLA-DMB HLA-DOA HLA-DOB HLA-DPA1 HLA-DPB1 HLA-DQA1 HLA-DQA2 HLA-DQB1 HLA-DQB2 HLA-DRA HLA-DRB1 HLA-DRB5 HLA-F HMCN1 HMOX1 HMX2 HMX3 HNF1B HNF4G HOGA1 HOPX HOXB3 HOXB7 HOXB8 HOXB9 HOXD11 HOXD12 HOXD13 HOXD3 HP HPDL HPGDS HPR HRH1 HRH2 HRH3 HS3ST2 HS6ST2 HS6ST3 HSD11B1 HSD17B2 HSD17B6 HSD3B2 HSF5 HSPB6 HSPB8 HSPB9 HSPG2 HTR1E HTR2A HTR2B HTR3C HTR7 HTRA1 HYAL4 HYKK IBSP ICA1L ICAM1 ICAM3 ICAM4 ICAM5 ICOS IDO1 IFI30 IFI44L IFIT1 IFIT1B IFIT2 IFIT3 IFITM2 IFITM3 IFNG IGDCC4 IGF2BP1 IGFBP2 IGFBP7 IGFBPL1 IGFL1 IGFL2 IGFL3 IGLL1 IGSF21 IGSF6 IKZF1 IL10 IL10RA IL11 IL12B IL12RB1 IL13 IL15 IL15RA IL16 IL17REL IL18 IL18R1 IL18RAP IL1A IL1B IL1R1 IL1R2 IL1RAPL2 IL1RN IL2 IL21R IL22RA2 IL24 IL26 IL27 IL2RA IL2RB IL2RG IL32 IL33 IL33R IL36A IL3RA IL4R IL5RA IL6 IL6R IL6ST IL7 IL7R IL9R INHBA INHBC INHBE INMT INPP4B INPP5D INSL3 INSL4 INSYN2B IQGAP2 IRAG1 IRAG2 IRAK3 IRF1 IRF4 IRF8 ISLR ISM1 ISM2 ISX ITGA11 ITGA3 ITGA4 ITGA8 ITGAL ITGAM ITGAX ITGB2 ITGB4 ITGB6 ITGB7 ITGBL1 ITIH1 ITIH3 ITIH5 ITK ITM2A ITPR2 ITPRIP IVL IZUMO2 JAK2 JAK3 JAKMIP1 JAKMIP3 JAML JCAD JCHAIN JPH2 KCNA2 KCNA3 KCNA5 KCNC1 KCND3 KCNH5 KCNH6 KCNH8 KCNIP1 KCNJ11 KCNJ12 KCNJ4 KCNJ5 KCNJ9 KCNK13 KCNK3 KCNK5 KCNK9 KCNMA1 KCNMB1 KCNMB2 KCNN3 KCNN4 KCNU1 KCNV1 KCTD12 KCTD19 KEL KHDC1 KIAA1549 KIF1A KIF5A KIF5C KIFC3 KIR3DL1 KIRREL1 KLF2 KLHDC7B KLHL1 KLHL23 KLHL33 KLHL38 KLHL4 KLHL6 KLK12 KLK14 KLK15 KLK2 KLK3 KLK5 KLRB1 KLRG1 KMO KNCN KNDC1 KPLCE KREMEN2 KRT1 KRT14 KRT16 KRT17 KRT2 KRT20 KRT28 KRT40 KRT5 KRT6A KRT6B KRT6C KRT73 KRT75 KRT76 KRT80 KRT81 KRT84 KRT86 KRTAP1-1 KRTAP1-3 KRTAP3-1 KRTAP3-2 KRTAP3-3 KRTAP5-3 KRTAP5-5 KRTAP5-6 L1CAM LAIR1 LAIR2 LAMA3 LAMA4 LAMB3 LAMC2 LAMP3 LAMP5 LAPTM5 LAT2 LAX1 LBP LBX1 LCE1A LCE1C LCE2B LCE3A LCE3D LCE3E LCN10 LCN15 LCN2 LCN6 LCP1 LCP2 LCT LDB2 LDHAL6B LDLRAD4 LEKR1 LEMD1 LGALS1 LGALS12 LGALS2 LGALS4 LGI2 LHFPL2 LHX8 LILRA1 LILRA2 LILRA3 LILRA4 LILRA5 LILRA6 LILRB1 LILRB2 LILRB3 LILRB4 LILRB5 LIMCH1 LIN28B LINGO4 LIPA LIPF LIPG LIPI LIPK LIPM LIPN LMO1 LMO3 LMOD1 LONRF2 LOXL2 LOXL4 LPL LPO LPXN LRFN2 LRG1 LRP1B LRRC15 LRRC2 LRRC25 LRRC32 LRRC52 LRRC55 LRRIQ1 LRRK2 LRRN3 LRRN4 LSAMP LSP1 LST1 LTA LTB LTBP2 LTF LUM LY6D LY6G6D LY6G6F LY86 LY9 LY96 LYG2 LYLDT1 LYNX1 LYPD1 LYPD2 LYPD3 LYPD6 LYPD6B LYVE1 LYZ MACROD2 MAF MAFB MAG MAGEF1 MAL MALL MAMDC2 MAOB MAP1LC3C MAP6D1 MARCO MAST1 MATK MC5R MCAM MCCC1 MCEMP1 MCHR1 MCTP1 MED12L MEDAG MEF2C MEFV MEGF6 MEI1 MEIOC MEOX2 MEP1B METRNL MEX3A MFAP4 MFNG MGLL MIA2 MICAL2 MILR1 MIOX MISO1 MITF MKRN3 MLKL MLLT11 MLNR MLXIPL MMP1 MMP12 MMP13 MMP2 MMP23B MMP28 MMP3 MMP7 MMP8 MMP9 MMRN1 MMRN2 MNDA MOB3B MOGAT2 MOXD1 MPEG1 MRC1 MRC2 MRGPRF MRO MROH2B MS4A1 MS4A14 MS4A2 MS4A3 MS4A4A MS4A6A MS4A6E MS4A7 MSC MSH4 MSI1 MSI2 MSLN MSN MSR1 MSRB3 MT1M MUC1 MUC16 MUC21 MUCL3 MXRA5 MXRA8 MYADML2 MYBPC2 MYCL MYEF2 MYEOV MYH1 MYH11 MYH13 MYH2 MYH4 MYH7B MYL2 MYL3 MYL9 MYLK MYO1F MYO1G MYOCD MYOF MYT1 NALF2 NAPSA NAT16 NAT2 NAV3 NCCRP1 NCF1 NCF2 NCF4 NCKAP1L NCKAP5 NCR1 NCR2 NCR3 NCR3LG1 NDNF NDST4 NEB NECAB2 NETO1 NEURL1 NEURL3 NEUROD1 NEUROD4 NEUROG3 NEXN NFAM1 NFATC2 NFE2 NHERF4 NID2 NIPAL4 NKAIN1 NKAIN2 NKAIN4 NKAPL NKG7 NKX2-1 NKX2-2 NKX2-4 NKX3-2 NKX6-3 NLGN1 NLRC3 NLRC4 NLRP10 NLRP12 NLRP3 NLRP7 NNMT NOBOX NOD2 NOG NOX5 NPAS2 NPC1L1 NPFFR1 NPHS1 NPPA NPR1 NQO1 NR1I2 NR5A2 NRAP NRP1 NRP2 NRSN1 NRXN1 NT5C1A NT5E NTF4 NTM NTN4 NTRK1 NTRK3 NUGGC NUTM1 NXF2 NXF2B NXPH4 NYAP1 OAS2 OASL OCSTAMP ODAM OGN OLFM3 OLFM4 OLFML1 OLFML2A OLFML2B OLFML3 OLR1 OMD ONECUT1 ONECUT2 OPCML OPRD1 OPRK1 OR2B6 OR3A2 OR52N4 OR56B1 ORM1 ORM2 OSCAR OSM OSMR OTOP2 OTP OTUD6A OTX2 OXGR1 P2RX1 P2RX3 P2RX7 P2RY10 P2RY12 P2RY13 P2RY14 P2RY2 P2RY6 P2RY8 P3H2 PABPC1L PABPC5 PAEP PAG1 PAGE1 PAGE4 PAH PAK3 PALM2AKAP2 PALMD PAMR1 PAPLN PAPPA PAPSS2 PARM1 PARP15 PAX3 PAX5 PCDH1 PCDH19 PCDH7 PCDH9 PCED1B PCYT1B PDCD1 PDCD1LG2 PDE1A PDE1B PDE2A PDE4A PDE4B PDGFA PDGFRB PDLIM3 PDPN PDX1 PDZD2 PDZK1IP1 PDZRN3 PDZRN4 PEAK3 PEBP4 PECAM1 PEG10 PEX5L PF4 PFN2 PGA3 PGA4 PGA5 PGAP4 PGC PGLYRP2 PGLYRP4 PGR PHGR1 PHLDA3 PHOX2B PI3 PIANP PIEZO2 PIGR PIK3CD PIK3CG PIK3R5 PIK3R6 PILRA PIMREG PIPOX PKDCC PKLR PKNOX2 PLA2G1B PLA2G2A PLA2G2C PLA2G2D PLA2G2F PLA2G4C PLA2G4D PLA2G4E PLA2G5 PLA2G7 PLAAT1 PLAAT4 PLAT PLAU PLAUR PLCL2 PLCXD3 PLD4 PLD5 PLEK PLEK2 PLEKHF1 PLEKHG4 PLEKHO2 PLG PLK2 PLN PLPP4 PLSCR2 PLXNA4 PLXNC1 PM20D1 PMEPA1 PMP22 PNLDC1 PNMA2 PNMT PODN PODNL1 PODXL2 POF1B POLR2H PON3 POSTN POU2F2 POU3F2 POU3F3 POU6F2 PPBP PPFIA4 PPM1E PPP1R14C PPP1R16B PPP1R18 PPP1R1A PPP2R2B PPP4R4 PRAC2 PRAM1 PRAME PRDM13 PRELP PRF1 PRICKLE1 PRKCB PRLHR PROZ PRR15 PRR22 PRR35 PRRT1 PRRX1 PRSS1 PRSS23 PRSS50 PSAPL1 PSG4 PSG6 PSG8 PSMB9 PSTPIP1 PTAFR PTCRA PTGDR PTGDS PTGER4 PTGES PTGIR PTGS1 PTGS2 PTH1R PTPN22 PTPRC PTPRCAP PTPRR PURG PYGO1 PYHIN1 PZP RAB27B RAB31 RAB33A RAB3B RAB42 RAC2 RAET1E RALYL RAPSN RARRES1 RARRES2 RASAL3 RASD2 RASGRF1 RASGRF2 RASGRP1 RASGRP2 RASGRP3 RASGRP4 RASL12 RASSF10 RASSF2 RASSF4 RASSF5 RAX RBM11 RBMY1A1 RBMY1B RBMY1E RBMY1F RBMY1J RCAN2 RCOR2 RCSD1 RCVRN RDM1 RELB REM1 RETN RETNLB RFLNA RFPL3 RFTN1 RFX4 RGS1 RGS10 RGS13 RGS18 RHEX RHOBTB2 RHOH RHOJ RIMKLA RIMS2 RIMS3 RIN1 RIN3 RIPPLY2 RIPPLY3 RNASE2 RNASE3 RNASE6 RNASE7 RND1 RND2 RNF144B RNF183 RNF186 RNFT2 ROR1 ROR2 RORC ROS1 RP1 RP1L1 RPRM RRAD RRAS RS1 RSAD2 RSPH14 RSPO3 RTL3 RTN4RL1 RTP5 RUBCNL RUMY1 RUMY4 RXFP1 S100A10 S100A12 S100A14 S100A2 S100A4 S100A7 S100A7A S100A8 S100A9 S100B S1PR1 S1PR4 SAA1 SAA2 SAA4 SACK1A SACK1D SAMD9L SAMHD1 SAMSN1 SASH3 SAXO5 SBK1 SBSN SCEL SCGB3A2 SCIMP SCML2 SCML4 SCN1B SCN2B SCN5A SCN7A SCN8A SCNN1B SCRG1 SCTR SDR16C5 SDR9C7 SELE SELENBP1 SELENOV SELL SELP SELPLG SEMA3A SEMA3C SEMA5A SEMA7A SERPINA1 SERPINA3 SERPINA4 SERPINA5 SERPINA9 SERPINB1 SERPINB3 SERPINB4 SERPINB7 SERPINB9 SERPING1 SERPINI1 SEZ6 SFMBT2 SFRP2 SFRP4 SFTA2 SFTPA1 SFTPA2 SFTPB SFTPC SFTPD SFXN3 SGCD SGMS2 SH2B3 SH2D1A SH2D1B SH2D3C SH2D6 SH3GL2 SH3KBP1 SH3RF2 SH3TC1 SH3TC2 SHE SHISA3 SHISAL1 SHROOM4 SIGLEC1 SIGLEC10 SIGLEC11 SIGLEC12 SIGLEC14 SIGLEC15 SIGLEC5 SIGLEC6 SIGLEC7 SIGLEC8 SIGLEC9 SIK1 SIRPA SIRPB1 SIRPB2 SIRPD SIRPG SIT1 SIX3 SIX6 SLA SLAMF1 SLAMF6 SLAMF7 SLAMF8 SLC10A2 SLC12A3 SLC15A3 SLC16A4 SLC16A8 SLC19A3 SLC1A3 SLC22A2 SLC22A3 SLC24A3 SLC24A4 SLC24A5 SLC25A21 SLC26A4 SLC26A5 SLC26A9 SLC28A3 SLC29A4 SLC2A6 SLC30A10 SLC30A3 SLC31A2 SLC34A2 SLC35G1 SLC37A2 SLC38A4 SLC38A8 SLC39A2 SLC39A8 SLC41A2 SLC45A2 SLC46A2 SLC4A4 SLC4A9 SLC5A11 SLC5A5 SLC6A12 SLC6A14 SLC6A15 SLC6A2 SLC6A7 SLC7A14 SLC7A7 SLC8A1 SLC8A2 SLC8A3 SLCO2A1 SLCO2B1 SLCO5A1 SLFN12L SLIT2 SLITRK4 SLPI SLURP1 SMCO2 SMCP SMPDL3B SNED1 SNORC SNX20 SOD2 SOD3 SORCS2 SORCS3 SOWAHA SOWAHB SOX1 SOX17 SOX18 SOX2 SOX21 SOX3 SOX8 SP9 SPACA3 SPARC SPATA31A1 SPATA31A3 SPATA31A5 SPATA31A6 SPDYC SPECC1 SPHK1 SPI1 SPIB SPINK13 SPMIP5 SPN SPNS3 SPOCK2 SPON1 SPRR1B SPRR4 SPTLC3 SPZ1 SQOR SRCIN1 SRGN SSC5D SSPN SSTR2 SSTR3 ST8SIA1 ST8SIA5 ST8SIA6 STAC STAP1 STARD13 STARD6 STARD8 STAT4 STAT5A STEAP3 STEAP4 STING1 STK10 STK17B STPG3 STRC STX11 STXBP5L SUCNR1 SULF1 SULF2 SULT1B1 SULT4A1 SUSD2 SUSD3 SUSD5 SV2A SVOP SYCP1 SYCP2 SYNDIG1 SYNE3 SYNGR4 SYNPO SYNPO2 SYNPR SYP SYT1 SYT12 SYT15 SYT2 SYT4 TAAR1 TAC3 TACSTD2 TAGAP TAGLN TARP TASL TBC1D10C TBX10 TBX21 TBXAS1 TCEAL2 TCF21 TCL1A TDO2 TDRD5 TDRD9 TEK TENT5B TENT5C TENT5D TERT TESMIN TESPA1 TEX13B TEX15 TEX35 TEX36 TEX55 TFAP2B TFAP2D TFDP3 TFEC TFPI TFPI2 TG TGFA TGFB2 TGFB3 TGFBI TGFBR2 TGM2 TGM5 THBD THBS1 THBS2 THEMIS2 THY1 TIE1 TIFAB TIGD3 TIGIT TIMD4 TIMP2 TIMP3 TINAGL1 TIPE2 TIPE3 TLCD3B TLL1 TLR1 TLR10 TLR2 TLR3 TLR4 TLR6 TLR7 TLR8 TM7SF2 TMEFF2 TMEM106A TMEM119 TMEM130 TMEM139 TMEM145 TMEM150B TMEM156 TMEM163 TMEM176B TMEM179 TMEM229B TMEM236 TMEM244 TMEM252 TMEM273 TMEM44 TMEM45A TMEM52 TMEM52B TMEM97 TMIGD2 TMPRSS15 TMPRSS2 TMPRSS3 TMPRSS5 TMSB15A TMSB15B TNC TNF TNFAIP3 TNFAIP6 TNFRSF12A TNFRSF13B TNFRSF14 TNFRSF17 TNFRSF1B TNFRSF8 TNFRSF9 TNFSF11 TNFSF12 TNFSF12-TNFSF13 TNFSF13B TNFSF14 TNFSF15 TNFSF4 TNFSF8 TNIP3 TNN TNNC1 TNS1 TNS3 TNS4 TOX2 TOX3 TP53TG3B TPH1 TPH2 TPO TPSAB1 TPSB2 TRABD2A TRAF1 TRAF3IP3 TRANK1 TRAT1 TREM1 TREM2 TREML1 TRIM22 TRIM45 TRIM47 TRIM49 TRIM54 TRIM55 TRIM61 TRIM63 TRIM9 TRIML2 TRPA1 TRPM5 TRPV2 TSHR TSPAN1 TSPAN11 TSPAN2 TSPAN4 TTLL10 TUB TUBA3C TUBA3E TUBB2B TULP1 TYMP TYROBP UBA7 UBASH3A UBD UBE2T UBL4B UCHL1 UGT2B11 UGT8 ULBP1 UNC13D UNC5A UNC5B UNC5C UROC1 USH1C USH2A VASN VAV3 VAX1 VCAM1 VCAN VDR VEGFC VENTX VEPH1 VGF VGLL3 VIL1 VIM VIPR2 VMO1 VNN1 VNN2 VPREB3 VPS37D VSIG4 VSIR VSTM1 VSTM2L VSTM4 VSTM5 VTN VWA5B2 WAS WASF1 WDFY4 WDR17 WDR64 WDR97 WFDC12 WFDC5 WIF1 WIPF1 WNK3 WNT2 WNT4 WNT7A WNT9B WWC2 XAGE1B XCR1 XDH XG XIRP1 XKR4 XKR7 XPNPEP2 YBX2 YJEFN3 ZBED2 ZBP1 ZBTB16 ZBTB32 ZBTB46 ZBTB7C ZBTB8B ZC3H12A ZC3H12D ZCCHC12 ZCCHC24 ZEB2 ZFP36L2 ZFP92 ZG16B ZIC1 ZIC3 ZIC4 ZMAT4 ZMYND15 ZNF157 ZNF229 ZNF280A ZNF280B ZNF366 ZNF385B ZNF385D ZNF418 ZNF454 ZNF469 ZNF521 ZNF683 ZNF711 ZNF804B ZNF831 ZP4 ZSWIM2 ZYG11A
Column: bjc2013452x20.xls-Table_13-ID
Caption: Click here for additional data file

Genes (382): AADACL2 ABCA13 ABCC1 ABCC5 ABHD4 ACP7 ADAM23 ADCY10 ADCY8 ADD2 ADH7 AFP AGMO AHSG AKR1B10 AKR1B15 AKR1C1 AKR1C2 AKR1C3 AKR1C4 AKR1C8 ALDH3A1 ALDH3A2 ALOX12B ALPG ALPP ANKRD1 ANXA10 APOL5 AQP12B AQP5 AQP7 ARC ARHGEF26 ART3 ARTN ATP2B1 AXDND1 AZU1 B4GALNT1 B4GALNT3 BCHE BDNF BPI BRINP2 BRINP3 C10orf62 C10orf90 C11orf87 C4BPB C4orf17 C6orf15 CABYR CACNA1B CACNA2D3 CARD18 CBR1 CBR3 CCDC177 CCDC8 CCDC89 CCL26 CCN6 CCNA1 CCNP CCSER1 CD70 CEACAM16 CES1 CFAP90 CGAS CHODL CHST7 CIMAP2 CIMAP3 CLDN20 CLDN8 CLDN9 CNNM1 CNTN5 CNTNAP2 COA6 COL21A1 COL9A3 COLGALT2 CPA5 CPXM2 CREB5 CXorf49B CYP26A1 CYP4F11 CYP4F2 CYP4F3 CYP4Z1 DACT2 DCC DGKG DIAPH2 DIRAS2 DISP3 DMRT2 DMRT3 DNAAF3 DRAXIN DRC7 ECHDC3 EGF EID3 ELN ELOVL3 ENTPD3 ENTREP2 EPS8 ETV4 F2RL2 FAM178B FBN2 FBXL13 FETUB FGFBP1 FGFBP2 FHAD1 FLG FOXE1 FOXJ1 FOXL2 FOXL2NB FRRS1L FZD10 G6PD GAL3ST3 GARIN1B GARIN5B GAST GCLC GCLM GCM1 GCNT2 GDA GJA3 GJB7 GLI1 GLI2 GOLGA8G GOLT1A GPC3 GPHB5 GPM6A GPR149 GPR152 GPR26 GPR37 GPRC5D GPX2 GRM1 GRM4 GSR GSTA1 GSTM1 GSTM2 GSTM3 GSTM4 GULP1 H3C11 HAL HAP1 HOGA1 HRG HRNR IGF2BP3 IL25 IL31RA IL40 INSYN1 ITPKA IZUMO2 JAKMIP2 JAKMIP3 KANK4 KBTBD12 KCNA1 KCNG3 KCNH1 KCNJ1 KCNJ6 KCNK2 KIAA0319 KIAA1549L KIF12 KISS1 KLHL13 KLHL30 KLK10 KPRP KRT7 KRT77 KRTAP19-1 KRTAP4-1 LAMB4 LCE1F LCE3D LGI3 LHX5 LOC728392 LRP8 LRRC10B LRRC17 LRRC26 LRRC4 LRRIQ1 LRRN1 LRRTM1 LRRTM2 LUZP2 LY6G6C LY6H MAB21L4 MAP1B MATN2 MATN4 MB MDGA1 ME1 METTL24 MOBP MPP3 MPP4 MRAP2 MUC2 MYO3B NAP1L2 NBPF4 NBPF6 NDRG4 NECAB2 NEFL NEUROD2 NGF NKAIN2 NLRP11 NLRP2 NMBR NOS1 NPTX1 NQO1 NR0B1 NRCAM NRG2 NTNG1 NTRK2 ODC1 OLFM1 OR6C70 OSGIN1 OTOP2 PADI2 PAK5 PANX2 PBX4 PCARE PCSK9 PCYT1B PDE10A PDZD2 PDZD7 PGAP4 PGD PIR PLAAT2 PLEKHA6 PLEKHG7 PLPPR1 PLPPR3 POMC PON1 PPP2R2C PRKX PRPH2 PTCHD1 PTGR1 PTPRD QPCT QPRT RAB6B RADX RASIP1 RASL11A RASSF9 RBP7 REG4 RGMA RGS6 RIT1 RNF217 RPTN RSPO4 RTBDN SALL4 SAMD12 SAMD5 SCIN SCN4A SCN9A SDK1 SEMA6D SERTM1 SLC18A1 SLC22A9 SLC28A1 SLC2A12 SLC35F3 SLC35G1 SLC38A11 SLC44A4 SLC47A1 SLC47A2 SLC4A11 SLC5A9 SLC6A17 SLC7A11 SLC7A8 SLC9A2 SLC9A4 SLC9C2 SLCO3A1 SMOC2 SNCB SOAT2 SOST SOSTDC1 SOX2 SOX21 SPOCK3 SPP1 SRMS SRXN1 STRA8 SYN3 TAFA3 TALDO1 TCERG1L TCP11 TGM6 TKT TMEM116 TMEM158 TMTC1 TP63 TPRG1 TREML4 TRHDE TRIM16 TSBP1 TSPAN18 TSPAN7 TTLL6 TUFT1 TXN TXNRD1 UGDH UGT1A1 UGT1A10 UGT1A3 UGT1A4 UGT1A5 UGT1A6 UGT1A7 UGT1A8 UGT1A9 VWA2 VWC2 WFIKKN2 WNT11 WNT5A WNT6 ZBTB7C ZIC2 ZNF334 ZNF541 ZNF608 ZNF667 ZP2
Column: bjc2013452x14.xls-suppleTable_7_csv-classical_signature_gene_set
Caption: Click here for additional data file

Genes (1130): A2M A2ML1 AARD ABCA13 ABCA3 ABCA8 ABCC5 ABCC6 ABCG8 ABI3BP ABO ABTB3 ACAN ACKR3 ACSM5 ACTN2 ACVR1C ADAD2 ADAM22 ADAMDEC1 ADAMTS16 ADAMTS18 ADAMTS8 ADAMTSL5 ADARB2 ADCY5 ADCYAP1 ADGRB3 ADGRD1 ADGRD2 ADGRE1 ADGRF1 ADGRF4 ADGRG2 ADH1B ADH1C ADH7 ADRA1A ADRA1B AFF3 AGER AGR2 AGTR2 AHNAK2 AKAP12 AKR1B10 AKR1B15 AKR1C2 ALDH1A2 ALDH2 ALDH3A1 ALDH3B2 ALOX15 ALPG ALPP AMN AMY1A AMY2A AMZ1 ANKK1 ANKRD1 ANKRD30B ANKUB1 ANXA8 ANXA8L1 AOC3 APOB APOC1 APOC4 APOE AQP3 AQP4 AQP5 ARHGEF38 ARHGEF4 ARL4D ARPP21 ARSF ART4 ARTN ASB2 ASCL4 ASPG ASPNAT ASXL3 ASZ1 ATOH8 ATP10A ATP10B ATP13A5 ATP1A2 ATP1B3 ATP2C2 ATP6V0D2 ATP8A1 ATP8A2 B3GNT4 B3GNT5 BAALC BAAT BAIAP2L2 BARX2 BCAS1 BCL2L10 BDKRB1 BEND4 BIRC3 BLK BMP5 BMP7 BMPER BNC1 BNIPL BTBD16 BTLA C12orf56 C16orf89 C19orf33 C1QTNF12 C2 C2orf66 C4A C4BPA C7 C9orf152 CA12 CA9 CACNA1S CACNA2D2 CACNG4 CADM3 CADPS2 CALML3 CALML6 CALN1 CAPN14 CAPNS2 CBY2 CCDC141 CCDC190 CCDC60 CCL1 CCL14 CCL18 CCL19 CCL20 CCL23 CCL5 CCL7 CCN5 CCR2 CCR4 CCR5 CCR7 CD163 CD1B CD2 CD200 CD22 CD274 CD300E CD300LG CD37 CD3G CD4 CD40LG CD5 CD5L CD70 CD74 CD84 CDH2 CDH26 CDH9 CDHR1 CEACAM20 CEACAM5 CEACAM6 CEACAM7 CEL CELA3B CELF2 CERS3 CFAP100 CFAP144 CFAP20DC CFAP251 CFAP47 CFHR3 CGNL1 CHDH CHI3L1 CHI3L2 CHIA CHIT1 CHP2 CHRDL1 CHRNA1 CHRNA2 CHRNA6 CHRNB4 CHST4 CIITA CILP CILP2 CIMAP2 CKMT1A CKMT1B CLCA2 CLCA4 CLCN1 CLDN1 CLDN17 CLDN18 CLDN6 CLDN8 CLEC4M CLEC6A CLIC5 CLIP3 CLMB CLU CLXN CMKLR1 CMTM2 CNGB1 CNGB3 CNKSR2 CNNM1 CNR1 CNTN2 CNTN6 CNTNAP3 COBL COL14A1 COL19A1 COL4A3 COL4A4 COL6A6 COL8A1 COMP COXFA4L2 CPA6 CPAMD8 CPM CPN2 CPS1 CRACD CRB1 CRB2 CRCT1 CREB3L3 CRNN CRTAC1 CRYBG2 CSDC2 CSF1R CSF2RB CST5 CST8 CST9 CST9L CSTA CSTB CTNND2 CTRC CTSE CTXN3 CUX2 CX3CR1 CXCL1 CXCL13 CXCL6 CXCL8 CXCL9 CXCR1 CXCR2 CXCR3 CXCR5 CXCR6 CYBB CYFIP2 CYP1B1 CYP27A1 CYP2A13 CYP2C18 CYP2C19 CYP2S1 CYP8B1 DAPK1 DAPL1 DCANP1 DCDC2 DEFB1 DEFB126 DEGS2 DHRS3 DHRS9 DKK4 DLC1 DLGAP1 DMBT1 DMKN DMRT1 DMRT2 DMRTA2 DNAJC5B DNAJC6 DNASE2B DOCK10 DOCK2 DOCK8 DPYSL2 DQX1 DRGX DSC3 DSCAM DSCAML1 DSG3 DUOX2 DUOXA1 DUOXA2 DUSP9 DYNAP EDN2 EFHD1 EFR3B EGLN3 EHF EIF4EBP1 ELAVL4 ELF3 ENPP6 ENTREP1 EOMES EPHA10 EPHA2 EPHA8 EPHB3 ERO1A ERVFRD-1 ESPN EXOC3L4 EYA2 F12 FABP12 FABP5 FABP9 FADS6 FAIM2 FAM107A FAM110C FAM163B FAM180B FAM181A FAM181B FAM25A FAM25G FAM3D FAM9B FAT2 FAT3 FBN3 FBP1 FCER2 FCGBP FCGR3A FCHO1 FCN3 FCRL1 FCRL4 FER1L6 FEZF1 FFAR2 FFAR4 FGF19 FGF3 FGFBP1 FGFR3 FGL1 FHL1 FIGN FMO4 FN1 FOLR1 FOSL1 FOXA1 FOXA2 FOXB1 FOXE3 FPR3 FST FUT2 FUT3 FUT6 FUT7 FXYD2 FXYD3 GABBR1 GABBR2 GABRE GABRQ GALNT14 GALNT17 GAST GBP4 GBP6 GDF10 GDF7 GDPD2 GGTLC1 GHRHR GJA5 GJB2 GJB3 GJB4 GJB5 GJB6 GKN2 GLP2R GNRHR GOLGA6L1 GOLGA6L6 GPA33 GPC1 GPC5 GPIHBP1 GPM6A GPR12 GPR15LG GPR171 GPR174 GPR25 GPR31 GPR87 GPRIN3 GPX2 GRAMD1B GRHL3 GRIA1 GRIK4 GSDMC GSTA2 GTSF1L GZMK H2BC9 HAP1 HAVCR1 HCAR2 HCAR3 HEPHL1 HES2 HES5 HGF HHIP HK3 HLA-DOA HLA-DPA1 HLA-DPB1 HLA-DQA1 HLA-DQA2 HLA-DQB1 HLA-DQB2 HLA-DRA HLA-DRB1 HLA-DRB5 HMGCLL1 HNF1B HOGA1 HOMER2 HOXB1 HOXD10 HOXD11 HOXD8 HOXD9 HPN HR HRCT1 HS3ST1 HS3ST2 HS3ST6 HSPB1 HSPB6 HTN1 HTR1D HTR1E HTR3B HTRA4 ID1 IFNG IGFALS IGFBP2 IGSF11 IKZF1 IL10RA IL12RB1 IL17REL IL19 IL1A IL1RAP IL1RN IL2 IL20RB IL21R IL2RA IL2RG IL36A IL36B IL36G IL36R IL36RN IL38 IL7R INKA1 INMT INSM1 INSYN2A IRF4 IRF8 IRX1 ITGA8 ITGAL ITGAM ITGB2 ITGBL1 ITIH1 ITIH5 ITK IVL IZUMO4 JAG1 JAK3 JAKMIP1 KCNA4 KCNB2 KCNH8 KCNJ10 KCNJ5 KCNK10 KCNK12 KCNK3 KCNQ3 KCNU1 KEL KHDRBS2 KIAA0408 KIAA1210 KIF25 KIF5C KIR3DL1 KIR3DL2 KIT KL KLF5 KLHL38 KLK11 KLK12 KLK13 KLKB1 KPNA7 KRT10 KRT12 KRT13 KRT14 KRT15 KRT16 KRT19 KRT20 KRT23 KRT24 KRT3 KRT31 KRT33A KRT33B KRT34 KRT35 KRT4 KRT5 KRT6A KRT6B KRT6C KRT71 KRT72 KRT73 KRT74 KRT76 KRT78 KRT9 KRTAP17-1 KRTAP3-2 KRTAP4-1 KRTAP5-9 KSR2 KY L3MBTL4 LAG3 LAIR1 LCN10 LCN2 LETM2 LGALS7 LGALS7B LGI2 LHFPL4 LIFR LILRA3 LILRB1 LILRB4 LIMCH1 LINGO4 LIPG LKAAEAR1 LMO3 LPAR3 LPL LRATD1 LRFN2 LRG1 LRP2 LRRC2 LRRC4 LRRC52 LRRC55 LRRK2 LRRN3 LRRN4 LSAMP LTB LTB4R LTB4R2 LTF LY6D LY6K LYLDT1 LYPD2 LYPD3 LYPD6B LYZ MAB21L3 MAG MAL2 MALL MAMDC2 MAP1LC3C MAP2 MAPK4 MARCO MC5R MCCD1 MGAT3 MIA2 MLIP MMP10 MMP13 MMP27 MOXD1 MPEG1 MPZL2 MROH2B MS4A1 MS4A15 MSGN1 MSLN MSMB MT1X MT3 MTCL3 MUC20 MUC4 MUCL3 MVB12B MYBPC2 MYBPH MYEF2 MYH11 MYOCD NAPRT NAPSA NAT2 NCKAP1L NCR1 NDNF NDRG1 NECTIN1 NECTIN4 NEFH NFAM1 NFATC2 NFIB NGB NGEF NHERF1 NHLH2 NKAIN2 NKX2-1 NMB NMU NOG NOL4 NPHS1 NPR1 NPSR1 NPW NR1H4 NR3C2 NRG1 NRG3 NRG4 NSG1 NT5C1A NTN3 NTNG1 NTRK3 NTS NUDT8 NXPH3 NXPH4 OGN OIT3 OLIG3 OLR1 OR13A1 OR52N4 ORM1 ORM2 OTOF OTOP2 OTOP3 OVOL1 P2RX2 P2RX7 P2RY1 P2RY10 P2RY12 P2RY2 P2RY8 PACSIN1 PADI1 PADI2 PADI3 PAK3 PALM2AKAP2 PALM3 PARD3B PARM1 PAX5 PAX9 PCP4L1 PDCD1 PDCD1LG2 PDE3A PDK4 PDZK1IP1 PEBP4 PERM1 PERP PF4V1 PFN2 PGAP4 PGC PGLYRP3 PGLYRP4 PI3 PIK3C2G PITX1 PKDCC PKHD1 PKNOX2 PKP1 PLA1A PLA2G12B PLA2G1B PLA2G2A PLA2G2D PLA2G7 PLAAT1 PLCH2 PLCXD3 PLD5 PLEKHN1 PLN PLXNA4 PLXNB3 PLXNC1 PNLIPRP3 PNMA8A PODXL POF1B POU3F1 PPP1R16B PPP1R9A PPP2R2B PRDM13 PRELP PRIMA1 PROK2 PROM2 PROX1 PRR35 PRSS22 PRSS27 PRTG PSAPL1 PTHLH PTK6 PTPRH PTPRZ1 PTX3 RAB38 RAB42 RAD51AP2 RAET1E RAET1G RAET1L RANBP3L RAPGEFL1 RASGEF1A RASGRF1 RASSF2 RASSF4 RBP1 RDH10 REEP6 RELN REM1 RFTN1 RGL3 RHCG RHOBTB2 RHOV RIPPLY2 RLN2 RNASE7 RND1 RNF150 RNF183 ROR1 RORC ROS1 RPS6KA6 RS1 RSPO2 RSPO3 RTL1 RTN1 RTN4RL1 RUNX1T1 S100A12 S100A14 S100A2 S100A7 S100A7A S100A8 S100A9 S100P SACK1A SACK1C SACK1F SBK2 SCARA5 SCG2 SCGB2A2 SCML4 SCN10A SCN1A SCN7A SCTR SCUBE2 SCUBE3 SDCBP2 SDR9C7 SELE SEMA4B SERPINA1 SERPINB10 SERPINB11 SERPINB12 SERPINB13 SERPINB2 SERPINB3 SERPINB4 SERPINB5 SERPINB7 SESN3 SFMBT2 SFN SFRP5 SFTA2 SFTPA1 SFTPA2 SFTPB SFTPC SFTPD SGCA SH3BP5 SH3GL3 SHISA3 SHROOM3 SIGLEC1 SIGLEC10 SIGLEC15 SIGLEC8 SIM1 SIRPG SIX2 SLAIN1 SLAMF8 SLC10A6 SLC15A2 SLC16A4 SLC16A8 SLC16A9 SLC17A8 SLC1A7 SLC22A2 SLC22A3 SLC24A5 SLC27A6 SLC28A2 SLC2A1 SLC34A1 SLC34A2 SLC35F3 SLC38A5 SLC39A2 SLC44A5 SLC46A2 SLC4A9 SLC52A1 SLC52A3 SLC5A12 SLC6A12 SLC6A2 SLC6A4 SLC6A8 SLC7A2 SLC7A4 SLC7A7 SLC8A3 SLC9A3 SLCO2A1 SLCO2B1 SLCO5A1 SLIT2 SLITRK2 SLITRK6 SLPI SMCO1 SMCP SMOC1 SMPDL3B SNX31 SORCS1 SOX14 SOX15 SOX2 SOX8 SP5 SPACA4 SPIB SPINK13 SPINK7 SPN SPOCK2 SPRR1A SPRR1B SPRR2A SPRR2B SPRR2D SPRR2E SPRR2F SPRR2G SPRR3 SPRR4 SPTLC3 SPTSSB SPX SRRM3 SSTR1 SSTR2 SSTR3 SSTR5 ST6GALNAC1 STK31 STOX1 SUCNR1 SULT1C2 SULT1C4 SULT2B1 SUSD2 SYNE3 SYNPO2 SYT16 SYT17 SYTL1 TACSTD2 TAFA1 TBX15 TBX18 TBX21 TBX4 TBX6 TCF21 TCHH TCN1 TENT5D TESC TESPA1 TEX101 TF TFEC TFF3 TGM1 TGM2 TGM3 TGM5 TGM7 THEMIS THRB TIFAB TIGIT TIMD4 TINCR TLR7 TLR8 TMEFF2 TMEM119 TMEM130 TMEM132D TMEM139 TMEM150B TMEM154 TMEM171 TMEM200A TMEM200C TMEM229A TMEM253 TMEM270 TMEM40 TMEM63C TMEM79 TMPRSS11A TMPRSS11B TMPRSS11D TMPRSS11F TMPRSS3 TMPRSS4 TMPRSS7 TNFRSF13B TNFSF13B TNFSF18 TNNC1 TNNT3 TNS1 TNS3 TNS4 TOX TP53AIP1 TP63 TPD52L1 TRAF1 TRARG1 TRAT1 TRIM29 TRIM31 TRIM58 TRIM7 TRIM71 TRPA1 TSLP TSPAN1 TTC24 TTC9 TUBAL3 TXNDC8 UBASH3A UBD UGT1A1 UGT1A10 UGT1A3 UGT1A4 UGT1A5 UGT1A6 UGT1A7 UGT1A8 UGT1A9 UGT3A1 ULBP2 UNC13A UNC5A UROC1 USH1G VASH2 VAX1 VCAM1 VEGFD VEPH1 VIPR2 VSNL1 VSTM2L VTCN1 VXN WDFY4 WDR72 WFDC5 WNT2B WNT3A WNT7B WNT9A WNT9B WSCD1 XAGE1B XAGE2 XCR1 XDH XIRP1 XKR4 ZBTB16 ZBTB7C ZIC5 ZNF114 ZNF185 ZNF366 ZNF385B ZNF648 ZNF683 ZNF750 ZNF804A ZNF831 ZP4
Column: bjc2013452x17.xls-Table_10-ID
Caption: Click here for additional data file

Paper: PMC3776976 (part 2 of 3)
